Paper: PMC12218320
Source: Rummagene, which extracts columns of genes from supplementary tables. Genes are given as human symbols even where the study used another organism, and not in the table's order.

Column: 41467_2025_60730_MOESM1_ESM.pdf-1-ID; 41467_2025_60730_MOESM1_ESM.pdf-1-Gene
Genes (7): C3, GH1, LCAT, NPY, PRL, SPOCK2, TIMP4
